Paper: PMC8166228 (part 1 of 2)
Gene lists read by software from the paper's tables and supplementary files (Rummagene). Names were converted to human gene symbols, whatever the organism studied; row order is not kept.

Column: Table_4.xlsx-Sheet1-Unnamed_1
Caption: could be one of the potential target genes of miR-1258 ( Figure 3A and **Supplementary Table S4**)  Click here for additional data file
Genes (309): ABITRAM, ADAMTS6, ADCY7, AHI1, AIG1, AK4, ALDH3B1, ALG1, ALKBH4, AMOTL1, ANKRD13C, ANO5, ANP32E, ANXA3, AOC3, AP1G1, APBB2, APH1B, AQP1, AREL1, ARHGAP44, ARL17A, ARMC8, ARMS2, ASAP1, ASH1L, ASPH, ATF3, ATF7, ATG12, ATL3, ATP13A3, ATP7A, AZIN1, BACE1, BBS7, BCAS1, BET1, BID, BMPR2, BNIP3L, BPHL, C12orf76, C2orf66, C6orf132, CAPRIN1, CARNMT1, CASD1, CBR4, CCDC25, CD48, CDH9, CEP97, CFAP44, CHAC2, CKB, CKS1B, CLEC4G, CLIC4, CNNM3, COG8, CPNE5, CSDC2, CSTF3, CUL2, CYP20A1, DAG1, DCAF8L1, DCBLD1, DIP2A, DLG5, DNAI7, DNAJB14, DNAJC21, DNAJC5B, DNER, DOCK4, DPYD, E2F1, EBF2, EBLN2, EFCAB14, EFEMP1, EFEMP2, EMSY, EMX2, EPS15, ERCC4, ERG, ESRRG, EXD1, FAR2, FASLG, FOXO3, FTL, GABRA4, GALNT13, GALNT8, GAPT, GDA, GDPD1, GDPD4, GEMIN2, GLYATL3, GNA13, GNG2, GPT2, GRIA4, GYG2, HAPLN1, HAUS2, HDDC3, HERPUD2, HNRNPDL, HOOK3, HOXD10, HS3ST3B1, IFNAR1, IGF2BP3, IGFBPL1, IL13RA1, IL5RA, IST1, ITPKB, IVNS1ABP, JPT2, JUN, KANSL1L, KCNH1, KDM7A, KIAA1143, KIF21A, KIF3A, KLHL11, KLHL32, KLRG1, KRTAP1-1, KSR2, KYAT3, LAMB4, LARP4B, LATS2, LDHAL6A, LPAR4, LRATD1, LRGUK, MAFG, MAP3K5, MAPK14, MAPRE3, MBP, MBTD1, MCM4, MEIOC, MFSD6, MME, MPP3, MRPL43, MS4A1, MSH3, MTMR1, MYH9, MYT1, NAALADL2, NCAPG, NCOR1, NDUFS1, NECTIN4, NF1, NHLRC3, NKTR, NPHP3, NR4A2, NRK, NSL1, NSUN5, NUFIP1, NUP50, NWD2, OBSL1, OLFM3, OOSP2, OSBPL8, PAK5, PCNP, PCSK1, PDF, PDYN, PHF20L1, PHLPP1, PLCD4, PLLP, PLXDC2, PMP22, POGK, POLH, PPARGC1A, PPP1R12B, PPP2R5E, PRDM2, PRKG2, PRLR, PRP4K, PSD3, PTBP3, PWP1, PYGO2, QRICH1, QTMAN, RAB3GAP2, RANGRF, RASSF5, RBM17, RBPJ, RELCH, RGL2, RIMS3, RIOX2, RNF103, RNF144A, RNF17, RPN2, RSU1, RUNX1, RYBP, S1PR3, SCFD1, SCLT1, SCRN1, SELENOS, SERPINB7, SERPINB8, SGMS1, SGSM2, SLC18A1, SLC22A8, SLC28A1, SLC2A2, SLC30A7, SLC36A4, SLC6A15, SLX4IP, SMIM17, SPEN, SPMIP1, SPSB3, SRGAP1, SRGAP3, SRSF1, SYT1, TAB1, TASOR, TBC1D24, TBL1XR1, TC2N, TCF12, TCF7L2, TDG, TFRC, TGFBR1, TGFBRAP1, THEMIS, TMBIM1, TMED7, TMEM170B, TMEM237, TMEM68, TPM1, TPM3, TPPP, TRIM13, TSPAN2, UBE2H, USP10, USP38, VAMP1, VAMP4, VCF2, VPS26B, VPS36, WNK3, WWTR1, ZBTB20, ZBTB26, ZBTB44, ZFHX4, ZHX2, ZIC4, ZIC5, ZMYM1, ZMYND11, ZNF100, ZNF148, ZNF195, ZNF212, ZNF333, ZNF345, ZNF502, ZNF547, ZNF551, ZNF554, ZNF571, ZNF585B, ZNF587, ZNF619, ZNF655, ZNF780A, ZNF835, ZXDB

Column: Table_4.xlsx-Sheet1-Unnamed_2
Caption: could be one of the potential target genes of miR-1258 ( Figure 3A and **Supplementary Table S4**)  Click here for additional data file
Genes (2424): AARS1, ABAT, ABCB10, ABCB8, ABCC9, ABCE1, ABCG4, ABHD14B, ABI1, ABITRAM, ABLIM3, ABR, ACADL, ACAN, ACBD7, ACER3, ACLY, ACOT11, ACOT9, ACSBG1, ACSL1, ACTB, ACTMAP, ACTN2, ACTR3, ACTR8, ACVR1, ADAM12, ADAM17, ADAM28, ADAMTS18, ADAMTS4, ADAMTS5, ADAMTS6, ADAMTS9, ADAMTSL5, ADCY7, ADCY9, ADD2, ADGRA1, ADGRG5, ADGRG6, ADH6, ADIPOR2, ADM2, ADNP2, ADPRH, ADPRHL1, ADRA2A, AFF1, AFF2, AFF3, AFF4, AFMID, AGA, AGL, AGO4, AGPAT4, AGPS, AGR2, AHCYL2, AHR, AICDA, AIFM2, AK4, AK5, AKAP3, AKT2, ALAD, ALDH3A2, ALDH6A1, ALDH7A1, ALG1, ALKBH1, ALKBH4, ALKBH7, ALKBH8, ALPK2, ALPK3, ALX4, AMD1, AMMECR1, AMOTL1, AMT, AMZ1, ANGEL1, ANK2, ANKH, ANKHD1, ANKHD1-EIF4EBP3, ANKIB1, ANKRD13C, ANKRD16, ANKRD29, ANKRD34B, ANKRD34C, ANKRD40, ANKRD44, ANKRD46, ANKRD52, ANO5, ANP32E, ANXA3, AOX1, AP4E1, APBB3, APEX2, APH1B, APOBEC3C, APOBEC3D, APOBEC3F, APOL6, APOLD1, APPBP2, AQP1, AQP5, ARCN1, AREL1, ARFGEF3, ARFIP1, ARG2, ARHGAP1, ARHGAP11B, ARHGAP28, ARHGAP31, ARHGAP33, ARHGAP35, ARHGAP44, ARHGAP6, ARHGEF10, ARHGEF12, ARHGEF2, ARHGEF26, ARHGEF38, ARHGEF39, ARHGEF9, ARID2, ARIH1, ARK2C, ARK2N, ARL10, ARL17A, ARL17B, ARL2BP, ARL5B, ARL8A, ARMS2, ARNT2, ARPP19, ARSD, ARSF, ARSG, ARSK, ARVCF, ASAP1, ASB4, ASCL1, ASIC1, ASPH, ASPHD2, ATAD1, ATAD3C, ATF3, ATG10, ATG12, ATG14, ATG16L1, ATL3, ATOSB, ATP10B, ATP11B, ATP11C, ATP13A3, ATP1A2, ATP1B4, ATP2C1, ATP5F1B, ATP6V0A2, ATP6V0D1, ATP6V1D, ATP6V1G1, ATP7A, ATP8A2, ATP9A, ATRNL1, ATXN1, ATXN1L, ATXN7L3B, AURKB, AUTS2, AVL9, AVPR1B, AZIN1, B3GAT1, B3GLCT, B3GNT9, BACE1, BACH2, BAHCC1, BAIAP2L1, BAIAP2L2, BANF1, BBS5, BCAS1, BCL11B, BCL2L2, BCLAF3, BDP1, BEND3, BEND4, BEND6, BEST1, BEST3, BET1, BET1L, BHLHE40, BICRAL, BID, BMP7, BMPER, BMPR1A, BMPR2, BNC2, BNIP2, BNIP3L, BOC, BOK, BOLL, BORCS5, BPHL, BPIFA2, BPTF, BRD10, BRS3, BSN, BTC, BTRC, C10orf62, C11orf87, C12orf76, C14orf119, C14orf132, C17orf100, C19orf44, C1orf21, C1orf53, C20orf141, C2CD5, C2orf68, C2orf72, C3orf38, C3orf62, C3orf70, C3orf80, C5AR1, C5orf22, C5orf24, C5orf63, C6orf132, CA12, CA6, CABLES2, CACNA1I, CACNA2D4, CACNG1, CACNG3, CACNG4, CACNG8, CACUL1, CALCOCO2, CALCRL, CALHM5, CALN1, CAMK1D, CAND1, CANT1, CAPN6, CAPS, CARD6, CARM1, CARNMT1, CARNS1, CASD1, CASKIN2, CASP10, CASQ2, CASTOR2, CAVIN2, CBFA2T2, CBR4, CBX3, CBX5, CBX6, CC2D1B, CC2D2B, CCDC102B, CCDC137, CCDC141, CCDC186, CCDC25, CCDC68, CCDC8, CCDC88A, CCDC91, CCDC97, CCL19, CCL21, CCM2L, CCNE2, CCNG2, CCNT1, CCNT2, CCR1, CCSAP, CCT5, CD164, CD177, CD274, CD2AP, CD34, CD46, CD72, CD79A, CD80, CD83, CDAN1, CDC23, CDC42BPA, CDC42EP1, CDC42EP3, CDC42SE1, CDC50B, CDCP1, CDH19, CDH6, CDH8, CDH9, CDHR2, CDK17, CDK2AP1, CDK5R1, CDK6, CDK9, CDS2, CDV3, CEACAM6, CEBPE, CECR2, CELF2, CENPC, CENPI, CENPP, CENPQ, CEP104, CEP126, CEP63, CEP97, CEPT1, CERS2, CES3, CETN3, CFAP263, CFAP300, CFAP44, CFAP97D1, CGAS, CHAC2, CHAF1A, CHCHD3, CHD9, CHL1, CHMP2B, CHP2, CHRAC1, CHRM2, CHRM3, CHRNA10, CHRNB4, CHST3, CHTF8, CHURC1, CIBAR1, CIITA, CILK1, CKB, CKS1B, CLCC1, CLCN4, CLCN5, CLCN6, CLDN8, CLEC4G, CLEC5A, CLIC4, CLIC6, CLIP2, CLN5, CLOCK, CLSTN2, CLTC, CLXN, CMKLR1, CMTM3, CMTM4, CMTM8, CNGB3, CNIH4, CNNM4, CNOT4, CNR2, CNTN2, CNTNAP2, CNTNAP3, CNTNAP3B, COG8, COL28A1, COL4A4, COL6A1, COL6A5, COL6A6, COL8A2, COPS7A, COPZ1, CORIN, CORO2A, COX11, COX15, COX18, CPEB4, CPED1, CPM, CPN2, CPNE3, CPNE5, CPSF2, CPSF7, CRAMP1, CRB2, CREB1, CREB5, CREG2, CRIP3, CRIPTO, CRK, CRPPA, CRX, CSAD, CSDC2, CSF1R, CSKMT, CSNK1G1, CSRNP3, CST7, CSTB, CSTF2, CSTPP1, CTAGE1, CTDSP1, CTDSP2, CTDSPL2, CTNNA3, CTSB, CTSS, CUEDC2, CUL3, CUX1, CXCR2, CYB5D1, CYB5R2, CYFIP1, CYLD, CYP1A2, CYP26B1, CYP2U1, CYP46A1, CYP4F3, CYP51A1, CYTH1, DAAM2, DACH1, DACT3, DAG1, DAGLA, DAPK1, DAPK2, DBF4B, DBX2, DCAF1, DCAF12, DCAF6, DCAF8, DCAF8L1, DCANP1, DCBLD1, DCBLD2, DCLK1, DCLK3, DCN, DCP2, DCUN1D1, DCUN1D4, DCX, DDN, DDX17, DDX18, DDX52, DDX55, DDX6, DEFB132, DENND4C, DENND5B, DENND6A, DEPDC1, DERL2, DESI1, DFFA, DGKG, DHDDS, DHRSX, DIAPH2, DICER1, DIMT1, DIP2A, DIS3, DISP3, DLG1, DLG3, DLG5, DLGAP2, DLL4, DLX4, DMAC1, DMRTC2, DNA2, DNAAF5, DNAI4, DNAJB12, DNAJB14, DNAJC10, DNAJC16, DNAJC21, DNAJC25, DNAJC25-GNG10, DNAJC5B, DNER, DNMBP, DNMT3B, DOCK3, DOK6, DOLPP1, DPF2, DPY19L2, DPYD, DRAXIN, DSEL, DSG2, DSG4, DSPP, DTHD1, DTX3, DVL3, DYNC1LI2, DYRK3, E2F1, E2F2, E2F7, E2F8, EBF1, EBF2, EBLN2, EDA, EDNRA, EDNRB, EEF1AKMT3, EEF2K, EEF2KMT, EEIG1, EEIG2, EFCAB11, EFCAB14, EFCC1, EFEMP1, EFEMP2, EFHD2, EFNA5, EFNB1, EFS, EGFR, EIF1AD, EIF2AK2, EIF2S1, EIF3A, EIF4A1, EIF4EBP2, EIF4EBP3, EIF4G2, EIF5A2, EIF5AL1, ELF4, ELF5, ELK1, ELMO2, ELOVL2, ELOVL6, ELOVL7, EMILIN2, EML1, EML6, EMSY, EMX2, EN2, ENG, ENPP4, ENTPD1, ENTPD4, ENTPD5, EOMES, EPB41, EPB41L1, EPB41L4A, EPB41L4B, EPB41L5, EPB42, EPCIP, EPG5, EPHA4, EPHB1, EPHX2, EPN2, EPN3, EPOP, EPPK1, EPS15, EPS8, ERBB4, ERCC4, ERCC6, EREG, ERG, ERICH3, ERMAP, ERV3-1, ESRRG, ESYT1, ETS1, ETS2, EVI5, EVPL, EXD1, EXOC2, EXOC4, EXOSC2, EXPH5, EXT1, EXT2, EYA4, F11R, F2RL2, F8A1, FAF2, FAIM2, FAM111A, FAM117A, FAM117B, FAM120A, FAM120B, FAM120C, FAM131B, FAM13A, FAM156A, FAM162A, FAM167A, FAM169A, FAM184B, FAM199X, FAM216B, FAM219A, FAM222A, FAM222B, FAM229B, FAM234B, FAM53B, FAM86B1, FAR2, FASLG, FAXDC2, FBN1, FBP1, FBXL17, FBXO40, FBXO41, FBXO46, FBXO47, FBXO9, FBXW11, FCHO2, FCHSD2, FCRL3, FCRL5, FEM1B, FEM1C, FER, FERMT1, FERRY3, FGD6, FGF12, FGF18, FGF2, FIGN, FIZ1, FKBP5, FKTN, FLRT3, FLT3, FLVCR2, FLYWCH1, FMN1, FMNL3, FMO2, FMOD, FOLR2, FOSL1, FOXB1, FOXI2, FOXJ3, FOXK1, FOXK2, FOXL2NB, FOXN4, FOXO3, FOXO4, FOXP1, FOXP4, FPR3, FREM3, FRMD3, FRMPD4, FRS2, FRYL, FSD2, FSTL1, FSTL5, FTL, FTO, FUNDC2, FUZ, FXN, FXR1, FXYD4, FYCO1, FYRD1, FZD10, FZD5, G3BP1, G6PC1, GABRA4, GABRA5, GABRG2, GABRQ, GAD2, GAL3ST1, GALC, GALNT13, GALNT17, GALNT5, GALNT6, GALNT8, GAN, GANC, GAPT, GAREM2, GASK1B, GATA4, GATA6, GATAD2B, GATC, GBP1, GBP3, GBP5, GC, GCK, GCM1, GCM2, GCNT3, GCNT4, GDF11, GDPD4, GDPD5, GEMIN2, GET4, GFOD2, GFRA1, GFRA2, GGA2, GGT5, GJB2, GJB4, GLCCI1, GLI2, GLI3, GLIPR1, GLIS2, GLO1, GLUD1, GLUL, GLYATL1, GMPS, GNA11, GNA12, GNA13, GNB1, GNB1L, GNG10, GNG12, GNG2, GNG3, GNG4, GOLGA1, GOLGA6A, GPAM, GPATCH2L, GPC4, GPI, GPM6B, GPNMB, GPR107, GPR17, GPR180, GPR26, GPR27, GPR55, GPRC5A, GPRIN3, GPSM3, GPT2, GRAP, GREM1, GRIA4, GRID1, GRIN2A, GRN, GSC, GSC2, GSKIP, GSTM5, GTF2I, GTF3C3, GTF3C4, GUCY1A2, GUCY1B1, GXYLT1, GYG2, GYPE, GYS1, H2AC4, H2BC11, H2BW2, H4C5, HACD2, HACD3, HAPLN1, HAPSTR1, HAS2, HAUS1, HAUS2, HCFC1, HCN1, HCN4, HDAC11, HDAC2, HDAC3, HDDC3, HECA, HECW1, HEG1, HEPACAM, HERPUD2, HHIPL1, HHLA2, HIC2, HID1, HIGD1B, HIPK2, HIVEP3, HJV, HLA-DPA1, HLA-DRB5, HMG20A, HMGA1, HMGB1, HMGCS2, HMMR, HNF4A, HNRNPC, HNRNPDL, HOMER1, HORMAD1, HOXA2, HOXB1, HOXC12, HOXC13, HOXC8, HOXD10, HP1BP3, HPS3, HRK, HS2ST1, HS3ST1, HS3ST3B1, HSDL2, HSF5, HSPA12A, HSPA1L, HSPB6, HSPB7, HTR3C, IFI6, IFIT3, IFIT5, IFITM5, IFNAR1, IFNAR2, IFT38, IGDCC3, IGF1R, IGF2BP1, IGF2BP3, IGSF11, IGSF9B, IKZF3, IL10, IL13RA1, IL15RA, IL17RA, IL17RD, IL18BP, IL22RA1, IL3RA, IL4R, IL6R, IL6ST, ILF3, INA, INAVA, ING1, INSC, INSM2, INSR, IPMK, IPO13, IPO7, IPO8, IPPK, IQCB1, ISCA1, ISLR, ITGA2, ITGA6, ITGAV, ITGBL1, ITIH6, ITM2A, ITPK1, ITPKB, ITPR2, ITPRIP, ITPRIPL2, ITSN1, IVNS1ABP, JADE1, JADE2, JAK3, JAM2, JARID2, JMJD7-PLA2G4B, JPH2, JPH3, JPT1, JUN, KANSL1L, KATNAL1, KAZN, KBTBD12, KCMF1, KCNAB3, KCNJ13, KCNK17, KCNK2, KCNK5, KCNMB4, KCNQ3, KCNQ4, KCNRG, KCTD15, KCTD20, KCTD6, KCTD8, KDF1, KDM1B, KDM4B, KDM5A, KDM5B, KDM7A, KHDC4, KHNYN, KHSRP, KIAA0040, KIAA1143, KIAA1549L, KIAA1958, KICS2, KIF11, KIF1B, KIF1C, KIF24, KIF3A, KIF3B, KIF5B, KIF5C, KIF6, KIFC2, KIR2DL3, KIR2DL4, KIR3DL1, KIR3DL2, KIR3DL3, KLB, KLF13, KLF5, KLF6, KLF7, KLHDC1, KLHL15, KLHL18, KLHL29, KLHL32, KLHL9, KLK9, KLRG1, KMO, KMT5A, KNL1, KPNA4, KPNA6, KRABD3, KRABD5, KRT35, KRT39, KRT77, KRT85, KRTAP1-1, KRTAP19-5, KRTAP24-1, KRTAP5-4, KRTAP5-7, KYAT3, L3MBTL1, L3MBTL3, L3MBTL4, LAMB4, LAMC1, LAMTOR1, LAMTOR3, LANCL1, LAPTM4B, LARP1, LARP1B, LARP4B, LARS1, LATS2, LCLAT1, LDB2, LDLRAD3, LDLRAD4, LEF1, LEMD1, LEPROT, LEPROTL1, LGI3, LHPP, LILRB2, LILRB3, LILRB5, LIN54, LIN9, LIPA, LIPH, LIX1, LIX1L, LMBRD2, LMO3, LMOD1, LMX1A, LNPEP, LONP2, LONRF2, LPAR4, LPP, LRATD1, LRG1, LRGUK, LRIT3, LRP10, LRP1B, LRP6, LRPPRC, LRRC1, LRRC20, LRRC25, LRRC55, LRRC58, LRRC8B, LRTOMT, LSM2, LTAP1, LUZP1, LUZP2, LYPD5, LYRM2, LYSMD4, LYVE1, MAB21L1, MAB21L3, MACC1, MACF1, MACIR, MACO1, MACROD2, MAFG, MAGEH1, MALL, MALT1, MAMDC2, MAML2, MAN1A2, MAN1C1, MANEA, MAP2, MAP3K1, MAP3K2, MAP3K5, MAP3K7, MAP6D1, MAP7D3, MAPK1, MAPK13, MAPK14, MAPK4, MAPK9, MAPRE3, MBLAC1, MBP, MBTD1, MCFD2, MCL1, MCM4, MCMDC2, MDFI, MDGA1, MDM4, MED14, MED29, MEDAG, MEF2C, MEGF10, MEGF9, MEIOC, METAP1D, METTL6, MEX3C, MFAP3, MFAP3L, MFGE8, MFNG, MFSD6, MFSD8, MGA, MIB1, MIDEAS, MIEF1, MIEN1, MINAR1, MINAR2, MINDY2, MIP, MITF, MKLN1, MLEC, MLF2, MLH3, MLLT11, MLLT3, MLLT6, MLPH, MMAA, MMGT1, MMP16, MMP19, MOB3A, MOB3B, MON1B, MON2, MORN4, MOSPD2, MPDZ, MPEG1, MPP7, MPZL1, MR1, MRAS, MRC2, MRFAP1, MRPL50, MRPS10, MRPS17, MRPS18C, MRPS25, MS4A1, MS4A3, MS4A6E, MSANTD4, MSH3, MSL2, MSN, MTCL2, MTCP1, MTDH, MTHFD2, MTM1, MTMR4, MTPN, MTUS1, MVB12B, MYD88, MYEOV, MYH11, MYH9, MYO15A, MYO16, MYO1B, MYO1E, MYO6, MYORG, MYPOP, MYSM1, MYT1, N4BP1, NAA10, NAA25, NAA30, NAA40, NAALADL1, NAALADL2, NABP1, NACC1, NACC2, NALCN, NANOG, NANOS1, NANP, NAP1L1, NAP1L4, NAT9, NAV1, NAXD, NBEA, NBEAL2, NBPF12, NBPF14, NBPF15, NBPF20, NBPF3, NBPF9, NCAPD2, NCAPG, NCBP1, NCKAP1, NCMAP, NCOA4, NCR3LG1, NDFIP1, NDFIP2, NDN, NDRG1, NDRG2, NDUFA3, NDUFA9, NDUFB4, NDUFC2, NECTIN2, NECTIN4, NEDD4L, NEK9, NEMP2, NEXMIF, NF1, NFAT5, NFE2L1, NFIC, NFKBID, NFX1, NFYA, NHLRC2, NHLRC3, NIBAN1, NINJ1, NIPA1, NIPAL1, NKAIN4, NKD1, NKTR, NKX3-1, NKX6-3, NLN, NME6, NMNAT3, NMUR2, NOL12, NOL4L, NOLC1, NOS1AP, NOS2, NOTCH2, NOVA2, NOXRED1, NPAP1, NPFFR2, NPHS2, NPPC, NPR3, NPTN, NPY1R, NR4A2, NRIP1, NRK, NRP1, NRP2, NRSN2, NRXN1, NSD1, NSMCE3, NT5DC3, NTN4, NTNG1, NTRK2, NTSR1, NUAK2, NUB1, NUCLEOLIN, NUDCD1, NUDT11, NUDT17, NUDT21, NUDT4, NUFIP1, NUMBL, NUP133, NUP210L, NUP50, NUS1, NUTM2D, NWD2, NXT2, OAS3, OCLN, ODR4, OLFM3, OLFML2A, ONECUT1, ONECUT2, OOSP2, OPHN1, OPRK1, OR2H1, OR5AN1, ORC4, OSBP, OSBPL2, OSBPL3, OSBPL6, OSBPL7, OSBPL8, OTC, OTUB2, OTUD4, OTUD6A, OTUD6B, OTULIN, OXCT1, OXNAD1, OXTR, PACSIN1, PADI3, PAK5, PALM2AKAP2, PALS1, PANK3, PAQR3, PAQR5, PAQR8, PARD6B, PARP3, PAWR, PAX2, PAX6, PBX1, PBX2, PCDHB12, PCLAF, PCMTD2, PCNP, PCSK1, PCSK2, PCSK5, PCYOX1, PCYT1A, PDCD11, PDCD2, PDCD7, PDE11A, PDE1A, PDE3A, PDE3B, PDE7B, PDF, PDGFRA, PDP2, PDPK1, PDX1, PDYN, PEA15, PEAR1, PEG3, PELO, PEX10, PEX12, PEX5L, PEX7, PFAS, PFKFB2, PGAP1, PGAP4, PGK1, PGLYRP4, PGM2L1, PGPEP1, PGR, PHC3, PHF20L1, PHLDA1, PHLPP1, PHOX2A, PHOX2B, PHYHIPL, PHYKPL, PI15, PIANP, PIF1, PIGC, PIGO, PIK3C2A, PIK3C2B, PIK3C3, PIK3CD, PIK3IP1, PIK3R1, PIK3R2, PIMREG, PINK1, PIP4K2A, PIP5KL1, PITPNA, PITPNM3, PKIB, PKNOX2, PLA2G12A, PLA2G2A, PLA2G4B, PLA2G4F, PLAGL1, PLCD1, PLCD4, PLCL1, PLCXD3, PLD1, PLEKHA8, PLEKHG4B, PLEKHH1, PLEKHJ1, PLIN1, PLLP, PLN, PLP1, PLPP5, PLSCR4, PLXNA1, PMP22, PNMA5, PNPLA3, POGK, POGLUT3, POLA2, POLD3, POLDIP3, POLE, POLH, POLK, POLR1A, POLR1G, POLR2C, POLR2D, POLR2F, POLR3D, POLR3G, POLR3H, POPDC1, POT1, POU2F1, POU5F1B, PPARA, PPARGC1A, PPARGC1B, PPEF1, PPFIA4, PPFIBP1, PPIL1, PPM1B, PPM1K, PPM1L, PPP1CB, PPP1R11, PPP1R12B, PPP1R14C, PPP1R26, PPP1R3E, PPP1R8, PPP1R9A, PPP2R5E, PPP3R2, PPP4R1, PPP4R3A, PPT1, PPTC7, PRAG1, PRC1, PRDM16, PRELID3B, PRELP, PREPL, PREX1, PREX2, PRICKLE1, PRICKLE2, PRICKLE4, PRKAB2, PRKACB, PRKAR1A, PRKCA, PRKCB, PRKD3, PRKN, PRLR, PRMT6, PRND, PRPF38A, PRPF40A, PRR14L, PRR15L, PRR23C, PRR27, PRRG3, PRXL2B, PSCA, PSD3, PSD4, PSEN1, PSENEN, PSMC2, PSMD10, PSME4, PSMF1, PTAFR, PTBP3, PTCD3, PTCH1, PTCHD1, PTGER4, PTGES, PTGES3, PTGFR, PTGFRN, PTGR3, PTMS, PTP4A2, PTPDC1, PTPN11, PTPN18, PTPN21, PTPN3, PTPN4, PTPRB, PTPRD, PTPRE, PTPRT, PTTG1IP, PUM2, PUSL1, PWP1, PYCR3, PYGO1, PYGO2, QKI, QRICH1, QRSL1, QSER1, QTMAN, QTRT2, R3HDM1, RAB26, RAB2A, RAB30, RAB31, RAB35, RAB38, RAB3B, RAB3C, RAB3GAP2, RAB40B, RAB4B, RAB6B, RAB7A, RAB8B, RABL3, RAD1, RADX, RAET1L, RAG1, RALA, RALB, RALGPS1, RALGPS2, RANBP17, RANBP3L, RAPGEF5, RAPH1, RASA2, RASEF, RASGRF1, RASGRF2, RASGRP3, RASL10B, RASSF6, RAX, RB1, RBAK, RBM14-RBM4, RBM15B, RBM19, RBM33, RBM39, RD3, RELA, RELCH, RELT, RERG, RERGL, RETSAT, REX1BD, RFLNB, RFWD3, RGL2, RGP1, RGPD5, RGPD6, RGS19, RGS22, RGSL1, RHBDL3, RHBG, RHOBTB3, RHOG, RHOU, RHOV, RICTOR, RIMBP2, RIMOC1, RIMS3, RINL, RIOK2, RIPOR2, RIPPLY1, RLIM, RMI2, RNASE11, RNF11, RNF138, RNF14, RNF141, RNF144A, RNF157, RNF169, RNF17, RNF187, RNF222, RNF4, RNF40, RNF7, RNFT2, ROBO1, ROBO2, ROGDI, RPA1, RPAP1, RPL13, RPL22L1, RPL27A, RPL32, RPL37, RPN2, RPP14, RPRD1A, RPS23, RPTN, RRAGC, RRAGD, RRM2, RRM2B, RSBN1, RSF1, RSPO2, RSPO4, RSU1, RTL4, RTL5, RUBCNL, RUNX3, RYBP, S100B, S1PR3, SACK1C, SALL2, SAMD10, SAMD8, SAR1A, SARM1, SATB2, SAXO6, SAYSD1, SBF1, SBK1, SBNO1, SCCPDH, SCFD1, SCN2B, SCN3A, SCN3B, SCN4A, SCN5A, SCN7A, SCN9A, SCRN3, SCRT2, SDK1, SDK2, SDR42E1, SEC14L3, SEC16B, SEC23B, SEC62, SEL1L, SEMA3A, SEMA3F, SEMA4C, SEMA4F, SEMA4G, SEMA5A, SEMA6A, SEMG1, SENP2, SENP5, SENP8, SEPSECS, SERBP1, SERINC4, SERPINA1, SERPINB7, SERPINB8, SERPINF1, SERPINF2, SERTAD4, SESN3, SET, SETBP1, SETD5, SFMBT2, SFN, SFRP1, SFRP4, SFT2D3, SFTPB, SGCB, SGMS1, SGMS2, SGSM2, SH2D4A, SH2D4B, SH2D7, SH3BGRL2, SH3BGRL3, SH3BP2, SH3PXD2A, SH3PXD2B, SHC1, SHC4, SHISA3, SHISA6, SHISA7, SHISA9, SHISAL1, SHOX, SHROOM4, SIAH2, SIK2, SIK3, SIKE1, SIM2, SIN3A, SIPA1L3, SIRT2, SIX4, SKAP2, SKP1, SLAMF6, SLC11A2, SLC16A2, SLC17A4, SLC18A1, SLC1A1, SLC22A13, SLC22A5, SLC22A8, SLC23A1, SLC23A3, SLC25A18, SLC25A23, SLC25A25, SLC25A45, SLC26A4, SLC26A9, SLC28A1, SLC2A12, SLC2A13, SLC2A2, SLC2A4, SLC30A1, SLC30A4, SLC30A7, SLC34A1, SLC34A2, SLC35A5, SLC35B4, SLC35C1, SLC35F1, SLC35H1, SLC36A4, SLC38A1, SLC38A7, SLC39A10, SLC39A14, SLC39A7, SLC41A2, SLC44A1, SLC45A2, SLC45A3, SLC48A1, SLC49A4, SLC4A10, SLC4A4, SLC5A3, SLC60A2, SLC6A1, SLC6A11, SLC6A15, SLC6A4, SLC6A6, SLC7A11, SLC7A14, SLC7A6, SLC7A6OS, SLC9A5, SLC9A6, SLCO3A1, SLCO4C1, SLFN11, SLFN13, SLIT1, SLITRK6, SLU7, SMAD5, SMAD7, SMARCAD1, SMARCC2, SMC1A, SMG6, SMIM3, SMO, SMOC1, SMPD3, SMPX, SMU1, SMURF1, SMYD5, SNAPC3, SND1, SNPH, SNTB2, SNX12, SNX16, SNX33, SORD, SOS1, SOWAHD, SOX10, SOX11, SOX13, SOX5, SOX6, SOX7, SP4, SPAG6, SPAG9, SPART, SPATA13, SPATA18, SPATA46, SPC24, SPECC1L, SPEN, SPHKAP, SPIN1, SPMAP2, SPMIP8, SPNS1, SPOCK2, SPRED1, SPRR2G, SPRTN, SPRY3, SPSB3, SPTB, SPTSSB, SQSTM1, SRD5A3, SREK1IP1, SRF, SRGAP1, SRGAP2, SRGAP3, SRL, SRPX, SRPX2, SRRM3, SRRM4, SRSF1, SSBP2, SSC4D, SSH1, SSH2, SSTR3, SSX2IP, ST6GAL1, ST6GALNAC3, ST6GALNAC5, STAG3, STARD13, STARD4, STARD7, STEAP2, STEAP3, STK17A, STK32A, STK35, STK38, STOM, STOML1, STOX2, STPG1, STRADB, STRN, STS, STT3B, STX1A, STX1B, STXBP5L, SUDS3, SUMO2, SUPT7L, SUSD6, SV2C, SWAP70, SYNGR1, SYNPO, SYT1, SYT10, SYT11, SYT12, SYT13, SYT14, SYT16, SYT3, SYT7, SZRD1, TAB1, TAB2, TADA2A, TAF4, TAF7L, TAF8, TAFA4, TAOK1, TAT, TBC1D14, TBC1D24, TBL1X, TBL1XR1, TBX10, TBX21, TBX6, TC2N, TCAF1, TCEA1, TCEANC2, TCF12, TCF7L2, TCP1, TCTN3, TDG, TDRD10, TDRKH, TECRL, TEK, TEKT1, TENM2, TENM4, TENT4A, TENT5A, TENT5C, TFAP2C, TFCP2L1, TFE3, TFPI, TFRC, TGFBR1, TGFBR2, TGFBR3, TGFBRAP1, TGM3, THBS1, THEMIS, THEMIS2, THRB, THSD4, THSD7A, THY1, TIAM1, TICAM2, TIFA, TIFAB, TINF2, TIPE1, TIPE2, TIPIN, TK2, TKFC, TLL1, TLL2, TLR8, TM2D2, TMBIM1, TMC2, TMC7, TMCC1, TMED1, TMED10, TMED2, TMED5, TMED7, TMED7-TICAM2, TMED8, TMEM106B, TMEM108, TMEM117, TMEM120B, TMEM121B, TMEM123, TMEM127, TMEM128, TMEM132C, TMEM14A, TMEM154, TMEM161B, TMEM167A, TMEM178B, TMEM182, TMEM184C, TMEM200B, TMEM201, TMEM213, TMEM222, TMEM223, TMEM229B, TMEM231, TMEM237, TMEM242, TMEM44, TMEM47, TMEM53, TMEM65, TMEM68, TMEM70, TMEM81, TMEM87B, TMEM9, TMOD2, TMPRSS11D, TMPRSS2, TMTC2, TMX2, TNFAIP1, TNFAIP2, TNFAIP8, TNFRSF11A, TNFRSF13B, TNKS, TNNI1, TNPO1, TNRC6B, TNS1, TNS4, TOLLIP, TOMM22, TOMM40L, TOMM7, TOR1AIP2, TP63, TP73, TPD52L3, TPH1, TPK1, TPP1, TPPP, TRAF6, TRAM2, TRANK1, TRAPPC4, TRAPPC8, TRHDE, TRIB2, TRIM2, TRIM24, TRIM25, TRIM29, TRIM39, TRIM4, TRIM47, TRIM6-TRIM34, TRIOBP, TRIP11, TRMT10B, TRMT13, TRNAU1AP, TRPA1, TRPC5, TRPM3, TRPM7, TRPV1, TSC1, TSC22D3, TSPAN2, TSPAN33, TSPYL4, TTBK2, TTC7A, TTC9, TTF2, TTI1, TTLL12, TTLL7, TTPA, TTYH2, TTYH3, TUB, TUBB4A, TUBG2, TUSC1, TVP23A, TXNDC17, TXNDC5, TXNL1, TXNL4B, TYK2, UBAP1, UBAP1L, UBASH3B, UBE2G1, UBE2H, UBE2I, UBE2L3, UBE4B, UBL3, UBP1, UBQLN1, UBR7, UBTF, UBXN10, UBXN7, ULBP2, UNC13D, UNC80, UQCC1, UQCC5, URB1, USB1, USP13, USP37, USP38, USP47, UTP3, UVRAG, VAMP3, VAMP4, VAMP7, VANGL2, VASH1, VASH2, VASN, VCAN, VCF2, VDAC1, VDR, VGLL3, VIL1, VIRMA, VKORC1L1, VPS13A, VPS13D, VPS26B, VPS36, VPS37C, VPS41, VPS45, VSIG1, VSIR, VSTM5, VTI1A, VXN, WARS2, WASF2, WASHC2C, WBP1L, WDFY1, WDR26, WDR35, WDR55, WDR82, WDR89, WFDC5, WIPF2, WIPF3, WNK1, WNK3, WNT2B, WNT3, WNT5A, WNT7B, WNT9A, WRN, WWTR1, XPNPEP2, XPOT, XPR1, XRN1, XYLB, XYLT1, YAE1, YAF2, YARS1, YEATS2, YKT6, YOD1, YWHAB, YWHAZ, ZBED3, ZBTB10, ZBTB18, ZBTB26, ZBTB35, ZBTB43, ZBTB44, ZBTB46, ZC3H12B, ZC3H6, ZC3HAV1, ZC4H2, ZCCHC14, ZCCHC17, ZCCHC2, ZCWPW2, ZDHHC14, ZDHHC21, ZDHHC23, ZDHHC9, ZEB1, ZFAND1, ZFHX2, ZFHX3, ZFHX4, ZFP36L1, ZFX, ZFYVE27, ZHX2, ZHX3, ZIC1, ZIC4, ZIC5, ZKSCAN1, ZKSCAN2, ZMAT2, ZMAT3, ZMAT4, ZMPSTE24, ZMYM1, ZMYND11, ZNF100, ZNF106, ZNF148, ZNF184, ZNF189, ZNF208, ZNF212, ZNF214, ZNF230, ZNF263, ZNF268, ZNF284, ZNF300, ZNF304, ZNF322, ZNF333, ZNF33A, ZNF345, ZNF365, ZNF385D, ZNF391, ZNF396, ZNF415, ZNF419, ZNF436, ZNF442, ZNF449, ZNF462, ZNF470, ZNF473, ZNF488, ZNF490, ZNF502, ZNF514, ZNF516, ZNF547, ZNF549, ZNF551, ZNF554, ZNF555, ZNF557, ZNF560, ZNF562, ZNF571, ZNF585A, ZNF585B, ZNF587, ZNF589, ZNF592, ZNF609, ZNF611, ZNF614, ZNF615, ZNF618, ZNF619, ZNF629, ZNF652, ZNF665, ZNF667, ZNF681, ZNF691, ZNF703, ZNF705A, ZNF705D, ZNF705G, ZNF710, ZNF713, ZNF726, ZNF746, ZNF747, ZNF76, ZNF770, ZNF772, ZNF773, ZNF776, ZNF785, ZNF805, ZNF81, ZNF83, ZNF84, ZNF862, ZNF91, ZNRF1, ZNRF3, ZSCAN1, ZSCAN16, ZSCAN22, ZSCAN30, ZXDB, ZYG11B, ZZEF1
